Gene lists read by software from the paper's tables and supplementary files (Rummagene). Names were converted to human gene symbols, whatever the organism studied; row order is not kept.

Genes (11): IL18, GSDMD, PLCG1, CASP8, CASP1, GSDMC, NOD2, NLRP6, CASP5, AIM2, IL6
Column: 41598_2022_5599_MOESM1_ESM.docx-0-Gene
Caption: and univariate Cox proportional hazards model, eleven pyroptosis-related genes may have prognostic significance (Fig. **S1**)  Supplementary Information

Genes (33): CASP4, NOD2, IL1B, GSDMA, PLCG1, PJVK, NLRP3, NLRP1, ELANE, NLRC4, CASP3, GSDME, NLRP6, TNF, CASP9, GSDMC, NOD1, CASP5, IL18, IL6, SCAF11, CASP6, PRKACA, NLRP7, NLRP2, AIM2, CASP8, GSDMB, GSDMD, PYCARD, CASP1, TIRAP, GPX4
Column: 41598_2022_5599_MOESM1_ESM.docx-1-Gene
Caption: and univariate Cox proportional hazards model, eleven pyroptosis-related genes may have prognostic significance (Fig. **S1**)  Supplementary Information

Paper: PMC8803850
